Source: Rummagene, which extracts columns of genes from supplementary tables. Genes are given as human symbols even where the study used another organism, and not in the table's order.

Genes (7): KRT10, KRT4, KRT3, KRT1, KRT5, KRT7, KRT9
Column: MAKCollection-10-02-Doc043.nxml-Tab_16-Lösung

Paper: PMC12443145
